Paper: PMC11306231
Gene lists read by software from the paper's tables and supplementary files (Rummagene). Names were converted to human gene symbols, whatever the organism studied; row order is not kept.

Column: 41419_2024_6954_MOESM1_ESM.pdf-13-Target
Genes (9): CTNNB1 BAZ1A CCAR2 SMARCA5 BAZ1B GAPDH MMP7 ZNF326 BAZ2A
